Paper: PMC12345520
Gene lists read by software from the paper's tables and supplementary files (Rummagene). Names were converted to human gene symbols, whatever the organism studied; row order is not kept.

Column: animals-15-02286.nxml-Table_3-Unnamed_2
Genes (27): HABP2 CFP B2M ACTC1 TUBB VCL RAB1A YWHAE F12 ITGA2B CD9 ITGB3 TLN1 TUBA4A RAP1B GNAI2 PLG STOM YWHAZ EEF1A1 PON1 AOC3 C8B TUBB4B CFHR5 F8 MYH9
